Source: Rummagene, which extracts columns of genes from supplementary tables. Genes are given as human symbols even where the study used another organism, and not in the table's order.

Genes (104): ABO, ACTN4, AHNAK, ALX3, ANAPC1, ANO1, ARPC5, ARRDC1, ATP1B1, CDC42BPA, CEP112, CETN3, CFHR4, CHST6, CLUL1, COL4A2, COX5A, DACH1, DENND2B, DLX6, DNAJC11, EDEM2, EDN1, EIF3E, EMX2, ERBB4, ERCC4, ERG, FABP2, FARP2, FLT1, FOXA2, FOXF1, FRMD4A, FUT2, GABBR1, GATAD2B, GIPC1, GNB3, GNG12, GORAB, HMG20A, HSPG2, HTRA3, ITGA1, KAT2B, KCNJ2, LHFPL2, LMCD1, LMOD1, LRCH1, MEF2C, MICAL3, MOCS1, MRTFA, MTA1, MUCL3, MYPN, NCKAP5, NEDD4, NFIL3, NIBAN2, NMBR, PAWR, PDE3A, PDGFB, PDGFRB, PHF13, PLEKHG1, PLEKHG3, PPM1A, PPP2R2A, PRDM16, PRKCE, PTPRE, QPCTL, RAD51C, RAMP3, RBBP8, RBM18, RGS7BP, RNF13, ROCK2, ROPN1, RPRD2, RREB1, SBSPON, SEPTIN8, SEPTIN9, SH3PXD2A, SLC12A7, SMG6, SORBS2, SOX17, TGFBR3, TMOD2, TNS1, TPO, TRIOBP, TTLL5, TWIST2, WDR72, XKR6, ZNF827
Column: pgen.1010583.s003.xlsx-Table_C-Unnamed_6; pgen.1010583.s003.xlsx-Table_F-Unnamed_4
Caption: due to uncontrolled population structure (LDSC intercept in the range 1.01–1.04, Table A in **S1 Table**)  Supplementary Tables.Table A. GWAS quality control metrics. Table B: Genetic intercorrelations between the four retinal vasculature parameters. Table C. Most significant associations observed for the traits of interest. Table D. Replication of GWAS results in the EPIC-Norfolk cohort. Table E. Results of the meta-analyses of the UK Biobank and EPIC-Norfolk cohorts. Table F. Known loci replicated in trans-ancestry analysis combining Asian, African and European analysis. Table G. eQTL effects of SNPs associated in the GWAS. Table H. Functional analyses of causation for SNPs associated with AT. Table I: Ldsc genetic correlation between retinal parameters and systemic traits and disease. Table J. Mendelian randomisation analyses testing causality of vascular changes over metabolic traits. Table K. Mendelian randomisation analyses testing causality of metabolic traits over vascular changes. Table L. Replication of GWAS results in a recent publication (Zekavat BS et al., 2021). Table M. Comparison of part associations observed for the traits of interest with additional covariates (age2, smoking, diabetes).(XLSX)  Click here for additional data file

Genes (125): ABHD2, ABO, ACTN4, AHNAK, ALX3, ANAPC1, ANKUB1, ANO1, APH1A, ARRDC1, ATP1B1, CDC42BPA, CEP112, CETN3, CFDP1, CFH, CLUL1, COL4A2, CPT1C, CRIP1, CSK, DACH1, DENND2B, DENND3, DNAJC11, EDEM2, EDN1, EIF3E, EMX2, ERBB4, ERCC4, ERG, EVA1C, FABP2, FARP2, FGFR3, FLT1, FLVCR2, FOXA2, FOXF1, FZD1, GATAD2B, GIPC1, GNB3, GNG12, GORAB, HEMK2, HERC2, HES4, HHEX, HIPK2, HK1, HMG20A, HSPG2, HTRA3, IPO5, ITGA1, KAT2B, KCNJ2, KLHL29, LAMC1, LHFPL2, LMCD1, LMOD1, LRCH1, LUZP1, MB21D2, MED13L, MEF2C, MICAL3, MOCS1, MRTFA, MXRA7, MYOZ2, MYPN, NBEAL1, NCKAP5, NEDD4, NFIL3, NFKBIL1, NIBAN2, NOSTRIN, PALLD, PAWR, PDE3A, PDGFB, PDGFRB, PDZD2, PLEKHG1, PLEKHG3, PPP2R2A, PRDM16, PRKCE, PSD3, QPCTL, RAD51C, RAMP3, RASIP1, RBM18, REEP3, RGS7BP, ROCK2, RSPO2, SH2B3, SH3PXD2A, SIX1, SLC12A7, SMG6, SORBS2, SOX17, SOX7, SPTBN1, SYT13, TGFBR3, TMOD1, TMOD2, TNS1, TOB2, TPO, TRIM15, TWIST2, VTA1, WDR72, ZNF474, ZNF827
Column: pgen.1010583.s003.xlsx-Table_E-Unnamed_10

Genes (678): ABCF1, ABHD16A, ABHD2, ACADL, ACOX1, ACOX3, ACSS2, ACTN4, ADAM32, ADAM9, ADAMTSL2, ADAMTSL4, ADGRA2, ADGRG6, ADGRV1, ADO, ADSL, AFF4, AGER, AGRN, AHCY, AHRR, AK1, AKIP1, ALX3, ANKRD54, ANKUB1, ANO1, ANO7, ANP32E, ANXA9, APH1A, APOL5, APOL6, ARLN, ARMC2, ARNT, ARPC5, ASAP3, ATOSA, BAG4, BAG6, BAIAP2L2, BCAR1, BCL2L10, BCL2L11, BFAR, BLK, BNIPL, BOK, BOLA1, BRF1, BTBD6, BTBD8, C12orf57, C14orf39, C19orf33, C1orf146, C1orf159, C1orf54, C1orf56, C2, C22orf23, C2CD4D, C4A, C4B, C6orf15, C6orf47, C8orf74, CA14, CACFD1, CAPN12, CARS2, CATIP, CCER2, CCHCR1, CCNI2, CD247, CDC42, CDC42BPA, CDC42EP1, CDC42SE1, CDC7, CDCA3, CDK3, CDK9, CDSN, CELA3A, CELA3B, CEP112, CEP72, CERS2, CFAP157, CFDP1, CFH, CFHR1, CFHR3, CFHR4, CGN, CHST6, CIART, CLIC1, CLTC, CNOT9, COL16A1, COL4A1, COL4A2, COMMD2, COMMD4, COQ8A, COX5A, CPLX3, CREB3L4, CRIP1, CRIP2, CRTC2, CSF1, CSK, CSKMT, CTRB1, CTSB, CTSK, CTSS, CUEDC1, CXCR2, CYP11A1, CYP19A1, CYP1A1, CYP21A2, D2HGDH, DAAM2, DDAH2, DDHD2, DDR1, DDX39B, DDX56, DEFB134, DENND2B, DENND4B, DHRS7, DHX40, DIRAS3, DLX5, DLX6, DMPK, DMWD, DMXL2, DNA2, DNAJB1, DNAJC11, DNAJC12, DPF1, DPH1, DPM2, DXO, ECH1, ECM1, EDC3, EDEM2, EEIG1, EGFL8, EIF3E, EIF3K, EIF3L, EIF3M, EIF6, EMC2, EMG1, EML2, EML6, ENG, ENO2, ENSA, EPX, ERCC4, ERG, ERG28, ERGIC3, ESD, ETFA, EVI5, EXOC2, FABP2, FADD, FADS3, FAM167A, FAM167B, FAM219B, FAM53A, FAM86B1, FANCI, FARP2, FASTKD4, FBF1, FBLN7, FBXO17, FBXO22, FBXO27, FBXO46, FDFT1, FGFR1, FGFR3, FIRRM, FKBPL, FLOT1, FLT1, FLVCR2, FOXA3, FPGS, FUT1, FUT2, FZD1, GABPB2, GALK1, GALR3, GARNL3, GDPD1, GGA1, GGT7, GIPC1, GIPR, GLDN, GLE1, GMFG, GNB3, GNB5, GNG12, GOLGA6C, GOLPH3L, GORAB, GPANK1, GTF2H4, H1-0, H2AC19, H3-3A, HAX1, HDLBP, HES4, HFM1, HIC1, HLA-B, HLA-C, HLA-DOB, HLA-DQB2, HLA-DRA, HLA-DRB1, HLA-E, HMG20A, HNRNPL, HORMAD1, HRK, HSD17B14, HSPA1B, HSPA1L, HSPA2, HSPG2, HTR1D, HTRA3, HUS1B, IER3, IGFBP2, IL4, ING5, IPO9, ISG15, ISL2, ISLR, ISLR2, ITCH, ITGA1, ITGB4, IZUMO1, JMJD1C, JMJD4, JMJD6, KALRN, KCNJ2, KCNK6, KCNT2, KIF3A, KIFAP3, KIFBP, KLHL17, KLHL21, LACTBL1, LAMTOR5, LCN2, LEO1, LETM2, LGALS1, LGALS12, LGALS4, LGALS7, LGALS7B, LHFPL2, LINGO1, LMAN1L, LMOD1, LRCH1, LRFN2, LRFN5, LRRC23, LRSAM1, LSM1, LSM2, LST1, LTA, LTAP1, LUZP1, LY6G5B, LY6G5C, LY6G6C, LY6G6F, LYSMD1, LYSMD2, MAMSTR, MAN2C1, MAP1B, MAP1LC3A, MAP4K1, MAPK6, MB21D2, MCHR1, MCL1, MDC1, MED22, MEGF6, METTL14, METTL16, METTL18, METTL23, MFGE8, MFSD11, MICA, MICAL3, MICALL1, MICB, MINDY1, MKS1, MLLT11, MMP24, MNS1, MNT, MOCS1, MPI, MPIG6B, MRPL38, MRPL9, MRRF, MRTFA, MRTFB, MSH5, MSRA, MTERF1, MTERF4, MTMR11, MTMR4, MTMR9, MTUS2, MUC21, MUC22, MUCL3, MXRA7, MYH7B, MYMK, MYO1G, MYO5A, MYOZ2, NAIF1, NAPB, NCF2, NCKAP5, NCR3, NEDD4, NEIL1, NEIL2, NELFE, NEU1, NEURL1, NFIL3, NFKBIB, NIBAN2, NKD2, NKX6-1, NMBR, NME7, NOC2L, NOMO1, NOTCH4, NRBF2, NRG4, NRIP3, NRM, NSD3, NTN5, NUDT14, NUP210L, NXF1, OBP2B, OBSCN, ONECUT1, OSTM1, P4HA2, PAF1, PAK4, PALLD, PASK, PBLD, PCNX4, PDE3A, PDE5A, PDLIM4, PEAK1, PELO, PERM1, PFN2, PHB2, PHF13, PICK1, PINX1, PIP5K1A, PLA2G10, PLA2G4C, PLD4, PLEKHG1, PLEKHG3, PLEKHN1, PLEKHO1, PLPP5, POGZ, POLG, POLR1D, POLR2F, POU5F1, PPCDC, PPFIA1, PPM1A, PPM1E, PPP1R14A, PPP1R18, PPT2, PRMT2IP, PROCR, PRR11, PRRC2A, PRRG4, PRRT1, PRRX1, PRSS55, PRUNE1, PSD3, PSEN2, PSMD4, PSMD8, PSORS1C1, PSORS1C2, PSTPIP1, PTGER1, PTPN6, PTRH1, PWWP2A, QPCTL, RAB11FIP1, RAB13, RAB20, RAD51C, RAMP3, RASGRP4, RASIP1, RBBP8, RBFOX2, RBM18, RCSD1, REEP3, REXO4, RGL1, RGS7BP, RIC3, RINL, RLBP1, RNF13, RNF223, RNF43, RNF5, RNPEP, ROCK2, RP1L1, RPL12, RPL27A, RPP21, RPP25, RPRD2, RREB1, RSPH6A, RSPO2, RTN4, RTN4RL1, RUFY2, RYR1, S100A1, S100A13, S100A14, S100A16, S100A8, S100A9, SACK1C, SACK1E, SACK1F, SALL1, SAPCD1, SARS2, SCAMP1, SCAMP2, SCAMP5, SCAPER, SCG3, SCUBE2, SEC24D, SELENBP1, SELL, SEMA6C, SEMA7A, SEPTIN2, SEPTIN4, SEPTIN8, SEPTIN9, SETDB1, SFTA2, SGO1, SGSM2, SGSM3, SH2D3C, SH3BP1, SH3PXD2A, SH3TC1, SHISA4, SHISAL2B, SIPA1L3, SIRT2, SIX5, SIX6, SKA2, SKIC2, SLBP, SLC12A7, SLC16A8, SLC22A5, SLC25A16, SLC25A25, SLC27A3, SLC2A6, SLC2A8, SLC35E2B, SLC35G5, SLC39A1, SLC66A3, SLC9A3, SLK, SMG6, SMG7, SMG8, SNAP47, SNRPD2, SNUPN, SNX3, SORBS2, SOWAHA, SOX7, SOX9, SPACA4, SPHK2, SPINT2, SPRED3, SPTBN1, SRR, SSR1, ST13, ST6GALNAC1, ST6GALNAC4, ST6GALNAC6, STK25, STK33, STN1, STOML1, STRA6, STRIP1, STUM, STXBP1, SULT2B1, SUPT4H1, SURF1, SURF6, SV2A, SWI5, SYMPK, SYNPO2, SYT1, TACC1, TACC3, TARS2, TCEA3, TCF19, TECR, TEDC1, TEN1, TEX14, TEX29, TEX46, TGFB3, TGFBR3, THAP3, TIMM17A, TIPE3, TM2D2, TMEM121, TMEM161B, TMEM170A, TMEM184B, TMEM234, TMEM9B, TMOD1, TMOD2, TMOD3, TNFRSF18, TNRC6B, TNS1, TOR2A, TPM3, TPO, TRIM37, TRIM47, TRIM65, TRIM66, TRIOBP, TRMT44, TRPC4AP, TSLIG3C, TSPAN3, TSPOAP1, TSR1, TTC1, TTC16, TTLL10, TTLL5, UBALD2, UBL4B, UBL7, ULK3, UNC13C, UNC13D, UQCC1, USP17L2, USP48, USP53, VARS1, VARS2, VPS45, WBP2, WDR72, WHR1, WNT4, XKR6, XPNPEP3, YIF1B, ZBTB1, ZBTB12, ZBTB25, ZBTB41, ZBTB43, ZBTB48, ZFP1, ZNF114, ZNF142, ZNF436, ZNF607, ZNF678, ZNF79, ZNF793
Column: pgen.1010583.s003.xlsx-Table_G-Unnamed_3

Genes (690): ABCF1, ABHD16A, ABHD2, ACADL, ACOX1, ACOX3, ACSS2, ACTN4, ADAM32, ADAM9, ADAMTSL2, ADAMTSL4, ADGRA2, ADGRG6, ADGRV1, ADO, ADSL, AFF4, AGER, AGPAT1, AGRN, AHCY, AHRR, AK1, AKIP1, ALX3, ANKRD54, ANKUB1, ANO1, ANO7, ANP32E, ANXA9, APH1A, APOL5, APOL6, ARLN, ARMC2, ARNT, ARPC5, ASAP3, ATAD3C, ATAT1, ATF6B, ATG4B, ATOH7, ATOSA, ATP6V1G2, BAG4, BAG6, BAIAP2L2, BCAR1, BCL2L10, BCL2L11, BFAR, BLK, BNIPL, BOK, BOLA1, BRF1, BTBD6, C12orf57, C14orf39, C19orf33, C1orf146, C1orf159, C1orf54, C1orf56, C2, C22orf23, C2CD4D, C4A, C4B, C6orf15, C6orf47, C8orf74, CA14, CACFD1, CAPN12, CARS2, CATIP, CATSPERG, CCER2, CCHCR1, CCNI2, CD247, CDC42, CDC42BPA, CDC42EP1, CDC42SE1, CDC7, CDCA3, CDK3, CDK9, CDSN, CELA3A, CELA3B, CEP112, CEP72, CERS2, CFAP157, CFDP1, CFH, CFHR1, CFHR3, CFHR4, CGN, CHST6, CIART, CLIC1, CLTC, CNOT9, COL16A1, COL4A1, COL4A2, COMMD2, COMMD4, COQ8A, COX5A, CPLX3, CREB3L4, CRIP1, CRIP2, CRTC2, CSF1, CSK, CSKMT, CTRB1, CTSB, CTSK, CTSS, CUEDC1, CXCR2, CYP11A1, CYP19A1, CYP1A1, CYP21A2, D2HGDH, DAAM2, DDAH2, DDHD2, DDR1, DDX39B, DDX56, DEFB134, DENND2B, DENND4B, DHRS7, DHX40, DIRAS3, DLX5, DLX6, DMPK, DMWD, DMXL2, DNA2, DNAJB1, DNAJC11, DNAJC12, DPF1, DPH1, DPM2, DXO, ECH1, ECM1, EDC3, EDEM2, EEIG1, EGFL8, EIF3E, EIF3K, EIF3L, EIF3M, EIF6, EMC2, EMG1, EML2, EML6, ENG, ENO2, ENSA, EPX, ERCC4, ERG, ERG28, ERGIC3, ESD, ETFA, EVI5, EXOC2, FABP2, FADD, FADS3, FAM167A, FAM167B, FAM219B, FAM53A, FAM86B1, FANCI, FARP2, FASTKD4, FBF1, FBLN7, FBXO17, FBXO22, FBXO27, FBXO46, FDFT1, FGFR1, FGFR3, FIRRM, FKBPL, FLOT1, FLT1, FLVCR2, FOXA3, FPGS, FUT1, FUT2, FZD1, GABPB2, GALK1, GALR3, GARNL3, GATAD2B, GCAT, GDPD1, GGA1, GGT7, GIPC1, GIPR, GLDN, GLE1, GMFG, GNB3, GNB5, GNG12, GOLGA6C, GOLPH3L, GORAB, GPANK1, GTF2H4, H1-0, H3-3A, HAX1, HDLBP, HES4, HFM1, HIC1, HLA-B, HLA-C, HLA-DOB, HLA-DQB2, HLA-DRA, HLA-DRB1, HLA-E, HMG20A, HNRNPL, HORMAD1, HRK, HSD17B14, HSPA1B, HSPA1L, HSPA2, HSPG2, HTR1D, HTRA3, HUS1B, IER3, IGFBP2, IL4, ING5, IPO9, ISG15, ISL2, ISLR, ISLR2, ITCH, ITGA1, ITGB4, IZUMO1, JMJD1C, JMJD4, JMJD6, KALRN, KAT2B, KCNJ2, KCNK6, KCNT2, KIF3A, KIFAP3, KIFBP, KLHL17, KLHL21, LACTBL1, LAMTOR5, LCN2, LEO1, LETM2, LGALS1, LGALS12, LGALS4, LGALS7, LGALS7B, LHFPL2, LINGO1, LMAN1L, LMOD1, LRCH1, LRFN2, LRFN5, LRRC23, LRSAM1, LSM1, LSM2, LST1, LTA, LTAP1, LUZP1, LY6G5B, LY6G5C, LY6G6C, LY6G6F, LYSMD1, LYSMD2, MAMSTR, MAN2C1, MAP1B, MAP1LC3A, MAP4K1, MAPK6, MB21D2, MCHR1, MCL1, MDC1, MED22, MEGF6, METTL14, METTL16, METTL18, METTL23, MFGE8, MFSD11, MICA, MICAL3, MICALL1, MICB, MINDY1, MKS1, MLLT11, MMP24, MNAT1, MNS1, MNT, MOCS1, MPI, MPIG6B, MRPL38, MRPL9, MRRF, MRTFA, MRTFB, MSH5, MSRA, MTERF1, MTERF4, MTMR11, MTMR4, MTMR9, MTUS2, MUC21, MUC22, MUCL3, MXRA7, MYH7B, MYMK, MYO1G, MYO5A, MYOZ2, NAIF1, NAPB, NCF2, NCKAP5, NCR3, NEDD4, NEIL1, NEIL2, NELFE, NEU1, NEURL1, NFIL3, NFKBIB, NIBAN2, NKD2, NKX6-1, NMBR, NME7, NOC2L, NOMO1, NOTCH4, NRBF2, NRG4, NRIP3, NRM, NSD3, NTN5, NUDT14, NUP210L, NXF1, OBP2B, OBSCN, ONECUT1, OSTM1, P4HA2, PAF1, PAK4, PALLD, PASK, PAWR, PBLD, PCNX4, PDE3A, PDE5A, PDLIM4, PEAK1, PELO, PERM1, PFN2, PHB2, PHF13, PICK1, PINX1, PIP5K1A, PLA2G10, PLA2G4C, PLD4, PLEKHG1, PLEKHG3, PLEKHN1, PLEKHO1, PLPP5, POGZ, POLG, POLR1D, POLR2F, POU5F1, PPCDC, PPFIA1, PPM1A, PPM1E, PPP1R14A, PPP1R18, PPT2, PRMT2IP, PROCR, PRR11, PRRC2A, PRRG4, PRRT1, PRRX1, PRSS55, PRUNE1, PSD3, PSEN2, PSMD4, PSMD8, PSORS1C1, PSORS1C2, PSTPIP1, PTGER1, PTPN6, PTRH1, PWWP2A, QPCTL, RAB11FIP1, RAB13, RAB20, RAD51C, RAMP3, RASGRP4, RASIP1, RBBP8, RBFOX2, RBM18, RCSD1, REELD1, REEP3, REXO4, RGL1, RGS7BP, RIC3, RINL, RLBP1, RNF13, RNF223, RNF43, RNF5, RNPEP, ROCK2, RP1L1, RPL12, RPL27A, RPP21, RPP25, RPRD2, RREB1, RSPH6A, RSPO2, RTN4, RTN4RL1, RUFY2, RYR1, S100A1, S100A13, S100A14, S100A16, S100A8, S100A9, SACK1C, SACK1E, SACK1F, SALL1, SAPCD1, SARS2, SCAMP1, SCAMP2, SCAMP5, SCAPER, SCG3, SCUBE2, SEC24D, SELENBP1, SELL, SEMA6C, SEMA7A, SEPTIN2, SEPTIN8, SEPTIN9, SETDB1, SFTA2, SGO1, SGSM2, SGSM3, SH2D3C, SH3BP1, SH3PXD2A, SH3TC1, SHISA4, SHISAL2B, SIPA1L3, SIRT2, SIX5, SIX6, SKA2, SKIC2, SLBP, SLC12A7, SLC16A8, SLC22A5, SLC25A16, SLC25A25, SLC27A3, SLC2A6, SLC2A8, SLC35G5, SLC39A1, SLC66A3, SLC9A3, SLK, SMG6, SMG7, SMG8, SNAP47, SNRPD2, SNUPN, SNX3, SORBS2, SOWAHA, SOX7, SOX9, SPACA4, SPHK2, SPINT2, SPRED3, SPTBN1, SRR, SSR1, ST13, ST6GALNAC1, ST6GALNAC4, ST6GALNAC6, STK25, STK33, STN1, STOML1, STRA6, STRIP1, STUM, STXBP1, SULT2B1, SUPT4H1, SURF1, SURF6, SV2A, SWI5, SYMPK, SYNPO2, SYT1, TACC1, TACC3, TARS2, TCEA3, TCF19, TECR, TEDC1, TEN1, TEX14, TEX29, TEX46, TGFB3, TGFBR3, THAP3, TIMM17A, TIPE3, TM2D2, TMEM121, TMEM161B, TMEM170A, TMEM184B, TMEM234, TMEM9B, TMOD1, TMOD2, TMOD3, TNFRSF18, TNRC6B, TNS1, TOR2A, TPM3, TPO, TRIM37, TRIM47, TRIM65, TRIM66, TRIOBP, TRMT44, TRPC4AP, TSLIG3C, TSPAN3, TSPOAP1, TSR1, TTC1, TTC16, TTLL10, TTLL5, UBALD2, UBL4B, UBL7, ULK3, UNC13C, UNC13D, UQCC1, USP17L2, USP48, USP53, VARS1, VARS2, VPS45, VTA1, VWA7, WBP2, WDR72, WHR1, WNT4, XKR6, XPNPEP3, YIF1B, ZBTB1, ZBTB12, ZBTB25, ZBTB41, ZBTB43, ZBTB48, ZFP1, ZNF114, ZNF142, ZNF436, ZNF607, ZNF678, ZNF79, ZNF793
Column: pgen.1010583.s003.xlsx-Table_G-Unnamed_6

Genes (15): ACTN4, BNIPL, CAPN12, CDK9, CSK, FADD, FAM219B, LMOD1, MPI, MRPS21, PFN2, RPP25, TNS1, ULK3, USP53
Column: pgen.1010583.s003.xlsx-Table_H-Unnamed_4

Genes (8): EIF3E, ERBB4, FLT1, GNB3, MEF2C, PDE3A, QPCTL, WDR72
Column: pgen.1010583.s003.xlsx-Table_L-Unnamed_6

Genes (55): ABO, ACTN4, AHNAK, ALX3, ANO1, ATP1B1, CDC42BPA, CHST6, COL4A2, COX5A, DACH1, DENND2B, DNAJC11, EDEM2, EDN1, EIF3E, EMX2, ERBB4, FABP2, FLT1, FRMD4A, GABBR1, HSPG2, HTRA3, KCNJ2, LHFPL2, LMOD1, LRCH1, MICAL3, MRTFA, MTA1, MUCL3, NCKAP5, NEDD4, NFIL3, NIBAN2, PAWR, PDE3A, PDGFB, QPCTL, RAD51C, RAMP3, RGS7BP, RNF13, ROCK2, RPRD2, SBSPON, SEPTIN9, SMG6, SORBS2, SOX17, TGFBR3, TMOD2, TNS1, TPO
Column: pgen.1010583.s003.xlsx-Table_M-Unnamed_6

Paper: PMC9910644
